Source: Rummagene, which extracts columns of genes from supplementary tables. Genes are given as human symbols even where the study used another organism, and not in the table's order.

Genes (787): AATF, ABCF1, ABT1, ACIN1, ACTL6A, ACTR5, ACTR8, AGTPBP1, AHCTF1, AIFM1, AKAP17A, AKAP8, AKAP8L, ALYREF, ANKRD11, AP2M1, APTX, ARGLU1, ARL6IP4, ASF1A, ASH1L, ASH2L, ATAD5, ATF1, ATP5F1A, ATP5F1B, ATP5F1C, ATP5PO, B3GALT6, BANF1, BANP, BAZ1A, BAZ2B, BBX, BCAS2, BCL11B, BCLAF1, BCOR, BCORL1, BMS1, BOP1, BPTF, BRD7, BRIX1, BRPF1, BUD13, C12orf43, C18orf21, C19orf53, C1QBP, C1orf226, C1orf35, C2CD5, CAAP1, CABIN1, CABLES1, CACTIN, CALML5, CBFB, CBX3, CBX6, CCDC137, CCDC59, CCDC86, CCNK, CDC5L, CDK5, CEBPZ, CENPQ, CENPU, CENPV, CETN2, CETN3, CFAP20, CHAF1A, CHAF1B, CHD1, CHD2, CHD3, CHD4, CHD6, CHD7, CHLSN, CHMP1A, CHMP1B, CHMP2A, CHMP2B, CHMP3, CHMP4A, CHMP4B, CHRAC1, CHTOP, CIRBP, CIRSR, CLK3, CMAS, CMSS1, COIL, CREB1, CRISPLD2, CTCF, CWC25, CXXC5, DAXX, DAZAP1, DCD, DDB1, DDX1, DDX10, DDX17, DDX18, DDX21, DDX23, DDX24, DDX27, DDX31, DDX41, DDX46, DDX47, DDX5, DDX50, DDX52, DDX54, DDX55, DDX56, DDX60L, DEK, DENND2D, DGCR8, DHRS2, DHX15, DHX33, DHX36, DHX37, DHX9, DIMT1, DKC1, DNAJA1, DNAJA3, DNAJB6, DNAJC13, DNAJC9, DNTTIP1, DNTTIP2, DPM1, DSG1, DSP, DYNLL1, E2F3, E2F4, E2F5, E2F6, E4F1, EBNA1BP2, EEIG2, EFTUD2, EHMT1, EIF2S1, EIF4A3, EIF5B, EIF6, ELAVL1, ELOA, ELOB, ELOC, EMD, EME1, ENO1, EPB41L4B, EPB41L5, ERH, ESF1, ESYT2, EWSR1, EXOSC3, FAM111A, FAM133B, FAM32A, FAU, FBL, FBLL1, FBXL6, FCF1, FIBP, FTSJ3, FUS, FYTTD1, GAPDH, GAR1, GATA3, GATAD2A, GLYR1, GNL2, GNL3, GNL3L, GPATCH4, GPATCH8, GTF3C1, GTF3C2, GTF3C4, GTPBP4, GTPBP6, H1-0, H1-1, H1-10, H1-2, H1-3, H1-4, H1-5, H1-6, H3-7, H3C15, H4C1, HADHA, HADHB, HARBI1, HCFC2, HDAC1, HDAC2, HDGFL2, HIRA, HLTF, HMGA1, HMGB2, HMGXB4, HNRNPA0, HNRNPA2B1, HNRNPA3, HNRNPAB, HNRNPC, HNRNPD, HNRNPDL, HNRNPF, HNRNPH1, HNRNPH3, HNRNPK, HNRNPM, HNRNPR, HNRNPU, HNRNPUL1, HP1BP3, HS2ST1, HSD17B10, HSP90AA1, HSPA1A, HSPA5, HSPA8, HSPA9, HSPB1, HSPB8, IGHMBP2, ILF2, ILF3, IMP3, IMP4, INO80, INO80C, INO80D, INO80E, IQGAP1, ISG20L2, JRKL, JUP, KDM2A, KDM2B, KHDRBS1, KLF13, KLF16, KMT2A, KMT2B, KNOP1, KPNA1, KPNA3, KPNA4, KPNA6, KRI1, KRR1, KRT18, KRT2, KTN1, L3MBTL2, LACTB, LARP7, LEMD2, LGALS7, LIG3, LIN37, LIN52, LIN54, LIN9, LLPH, LMNA, LRRC59, LUC7L, LUC7L2, LUC7L3, LYAR, MACROH2A1, MACROH2A2, MATR3, MAZ, MBD2, MCCC1, MCRS1, MDC1, MECP2, MEN1, MEPCE, MGA, MKI67, MLLT1, MORF4L1, MPG, MPHOSPH10, MPND, MRPL20, MRPL22, MRPL24, MRPL33, MRPL36, MRPL47, MRPL57, MRPL9, MRPS15, MRPS18B, MRPS22, MRPS26, MRPS27, MRPS5, MRPS7, MSH2, MSH3, MTA2, MTDH, MTREX, MUS81, MYBBP1A, MYEF2, MYH9, MYNN, MYO1B, MYO1C, MYO1D, MYO5A, NAIF1, NAT10, NCBP1, NFRKB, NGDN, NHP2, NHSL3, NIFK, NIP7, NIPSNAP1, NKAP, NKAPD1, NKTR, NOC2L, NOC3L, NOC4L, NOL10, NOL12, NOL6, NOL7, NOL9, NOLC1, NOM1, NONO, NOP10, NOP14, NOP16, NOP2, NOP53, NOP56, NOP58, NOS1AP, NPM1, NSA2, NSUN4, NTHL1, NUCLEOLIN, NUDT21, NUFIP1, NUMA1, NUSAP1, OVOL1, OVOL2, PABPC1, PAK1IP1, PARP1, PARP2, PATZ1, PBRM1, PC, PCBP1, PCBP2, PCGF1, PDCD11, PES1, PGAM5, PHF2, PIP4K2A, PIP4K2B, PIP4K2C, PKM, PLCD3, PLRG1, PNKP, POLB, POLE3, POLG, POLG2, POLR1A, POLR1B, POLR1C, POLR1E, POLR1F, POLR1G, POLR1H, POLR2E, POLR2H, POLR2L, POLR3A, POLR3B, POLR3C, POLR3D, POLR3E, POLR3F, POLR3H, POLRMT, POP1, POP4, PPAN, PPIA, PPIB, PPIG, PPP1CB, PQBP1, PRDM10, PRDX4, PRKDC, PRP4K, PRPF19, PRPF3, PRPF38B, PRPF4, PRPF40A, PRPF6, PRPF8, PRRC2C, PRSS23, PSIP1, PTBP1, PUF60, PUM3, PURA, PURB, PWP1, PYCR1, RAB11FIP1, RACK1, RAD23A, RAD23B, RALY, RB1, RBBP4, RBBP5, RBBP6, RBBP7, RBL1, RBL2, RBM12B, RBM14, RBM15, RBM15B, RBM25, RBM28, RBM34, RBM39, RBM42, RBM7, RBMX, RBMX2, RBMXL1, RCL1, RECQL, REPIN1, REXO4, RFC1, RFC2, RFC3, RFC4, RFC5, RFX1, RFX5, RING1, RIOX1, RIOX2, RMP64, RNASEH1, RNF2, RNPC3, RNPS1, RP9, RPA1, RPF2, RPL10, RPL10A, RPL11, RPL13, RPL14, RPL15, RPL17, RPL18, RPL18A, RPL19, RPL21, RPL22, RPL23, RPL23A, RPL24, RPL26L1, RPL27, RPL27A, RPL28, RPL29, RPL3, RPL31, RPL32, RPL34, RPL35, RPL35A, RPL36, RPL36AL, RPL37A, RPL38, RPL4, RPL5, RPL6, RPL7, RPL7A, RPL7L1, RPL8, RPL9, RPLP2, RPN1, RPP30, RPS11, RPS13, RPS14, RPS15, RPS15A, RPS16, RPS17, RPS18, RPS19BP1, RPS2, RPS20, RPS23, RPS24, RPS25, RPS3, RPS3A, RPS4X, RPS5, RPS6, RPS7, RPS8, RPS9, RPSA, RRBP1, RRN3, RRP1, RRP12, RRP15, RRP1B, RRP8, RRP9, RRS1, RSBN1, RSBN1L, RSL1D1, RSL24D1, RTCB, RTRAF, RUNX1, RUNX2, RUVBL1, RUVBL2, SAFB, SAFB2, SAMD1, SCAF1, SCAF11, SDAD1, SEMA3C, SENP3, SENP5, SERPINB12, SF3B1, SF3B2, SFN, SFPQ, SGPL1, SLC25A1, SLC25A11, SLC25A5, SLC39A7, SLC3A2, SLC7A5, SLTM, SMARCA5, SMARCC2, SMARCD2, SMARCE1, SMN1, SNRNP200, SNRNP40, SNRNP48, SNRNP70, SNRPA, SNRPA1, SNRPD1, SNRPD2, SNRPD3, SNU13, SNX18, SNX33, SON, SP1, SP110, SP3, SPATS2L, SPOUT1, SRBD1, SREK1, SREK1IP1, SRFBP1, SRP14, SRP68, SRP72, SRP9, SRPK1, SRPK2, SRRM1, SRRM2, SRRT, SRSF1, SRSF11, SRSF2, SRSF3, SRSF5, SRSF6, SRSF7, SRSF9, SSB, SSBP1, SSRP1, STT3B, SUB1, SUGP2, SUPT16H, SURF6, SUZ12, SYNCRIP, SYT7, TAF10, TAF11, TAF12, TAF13, TAF15, TAF1A, TAF1B, TAF1C, TAF1D, TAF2, TAF3, TAF4, TAF5, TAF6, TAF6L, TAF7, TAF8, TAF9B, TAOK1, TAOK2, TAOK3, TARDBP, TASP1, TBC1D10B, TBX2, TBX3, TCOF1, TDP1, TEFM, TFAM, TFAP2C, TFAP4, TFB1M, TFDP1, TFDP2, TFPT, TGM3, TGS1, THAP1, THEM6, THRAP3, THYN1, TIGD2, TMA16, TMEM43, TNRC18, TOE1, TOP1, TOP1MT, TOP2A, TOP2B, TPI1, TRA2A, TRA2B, TRIP12, TRMT10C, TRPS1, TSLIG3A, TSPYL1, TSPYL5, TSR1, TTF1, TUFM, TXN, U2AF1, U2AF2, U2SURP, UBN1, UBN2, UBTF, UCHL5, USP36, USP39, USP42, UTP11, UTP14A, UTP20, UTP23, UTP3, VANGL1, VEZF1, VIM, VTI1B, WBP11, WDR12, WDR46, WDR5, WRAP53, XPC, XRCC5, XRCC6, XRN2, YBX1, YBX3, YLPM1, YTHDC1, YWHAZ, ZBED6, ZBTB10, ZBTB2, ZBTB7B, ZC3H18, ZCCHC17, ZFC3H1, ZFHX3, ZFP1, ZMYND11, ZNF148, ZNF22, ZNF276, ZNF282, ZNF335, ZNF362, ZNF384, ZNF512, ZNF512B, ZNF579, ZNF638, ZNF668, ZNF770, ZNF800
Column: elife-61287-supp2.xlsx-Log2_transformed_SILAC_values-Unnamed_1
Caption: E2F4, E2F5, and the MuvB components LIN9, LIN37, LIN52, and LIN54 (Figure 4B–C and **Supplementary file 2**)  Log-transformed SILAC values from proteomics experiments

Genes (725): AATF, ABCF1, ABT1, ACIN1, ACTL6A, ACTR5, ACTR8, AGTPBP1, AHCTF1, AIFM1, AKAP17A, AKAP8L, ALYREF, ANKRD11, ANXA1, AP2M1, AP3D1, APTX, ARGLU1, ARL6IP4, ASF1A, ASH2L, ATAD5, ATF1, ATP5F1A, ATP5F1C, B3GALT6, BANF1, BANP, BAZ1A, BAZ2B, BBX, BCAS2, BCL11B, BCLAF1, BMS1, BOP1, BPTF, BRD7, BRD9, BRIX1, BRPF1, BUD13, C12orf43, C19orf53, C1QBP, C1orf226, C1orf35, C2CD5, CAAP1, CABIN1, CABLES1, CABLES2, CALML5, CASP14, CBFB, CBX3, CBX6, CCDC137, CCDC59, CCDC86, CDC5L, CDK5, CEBPZ, CENPQ, CETN2, CETN3, CFAP20, CHAF1A, CHAF1B, CHD2, CHD3, CHD4, CHD6, CHLSN, CHMP1A, CHMP1B, CHMP2A, CHMP2B, CHMP3, CHMP4A, CHMP4B, CHMP4C, CHRAC1, CHTOP, CIRSR, CLK3, CMAS, CMSS1, COIL, CREB1, CRNKL1, CTCF, CWC25, CXXC5, DAXX, DCD, DDB1, DDX10, DDX17, DDX18, DDX21, DDX23, DDX24, DDX27, DDX31, DDX41, DDX46, DDX5, DDX50, DDX52, DDX54, DDX55, DDX56, DDX60L, DEK, DENND2D, DHRS2, DHX15, DHX33, DHX36, DHX37, DHX9, DIMT1, DKC1, DNAJA1, DNAJB6, DNAJC13, DNAJC9, DNTTIP1, DPM1, DSC1, DSG1, DSP, DYNLL1, E2F1, E2F3, E2F4, E2F5, E2F6, E4F1, EBNA1BP2, EEIG2, EFTUD2, EIF4A3, EIF5B, EIF6, ELAVL1, ELOA, ELOB, ELOC, EMD, ENO1, EPB41L4B, EPB41L5, ERCC2, ERH, ESF1, EWSR1, FAM111A, FAM133B, FAR1, FAU, FBL, FBLL1, FBXL6, FCF1, FIBP, FTSJ3, FUS, FYTTD1, GAPDH, GAR1, GATA3, GLYR1, GNL2, GNL3, GNL3L, GPATCH4, GPATCH8, GTPBP4, GTPBP6, H1-0, H1-1, H1-10, H1-2, H1-3, H1-4, H1-5, H1-6, H3-7, H3C15, H4C1, HADHA, HADHB, HCFC2, HDAC1, HDGFL2, HIRA, HLTF, HMGB2, HMGXB4, HNRNPA0, HNRNPA2B1, HNRNPA3, HNRNPAB, HNRNPC, HNRNPD, HNRNPF, HNRNPH1, HNRNPK, HNRNPL, HNRNPM, HNRNPR, HNRNPU, HNRNPUL1, HP1BP3, HS2ST1, HSD17B10, HSP90AB1, HSPA1A, HSPA5, HSPA8, HSPA9, HSPB1, HSPD1, IGHMBP2, ILF2, ILF3, IMP3, IMP4, INO80, INO80C, INO80E, IQGAP1, ISG20L2, JRKL, JUP, KDM2A, KDM2B, KHDRBS1, KLF13, KLF16, KMT2A, KNOP1, KPNA1, KPNA3, KPNA4, KPNA6, KRI1, KRR1, KRT18, KRT2, KTN1, L3MBTL2, LACTB, LARP1, LARP7, LEMD2, LGALS7, LIG3, LIN37, LIN52, LIN54, LIN9, LLPH, LMNA, LRRC59, LUC7L, LUC7L2, LUC7L3, LYAR, MACROH2A1, MACROH2A2, MATR3, MAX, MAZ, MCCC1, MCRS1, MDC1, MECP2, MED19, MEN1, MEPCE, MGA, MKI67, MLLT1, MLLT10, MOV10, MPG, MPHOSPH10, MRPL19, MRPL20, MRPL22, MRPL24, MRPL33, MRPL34, MRPL47, MRPL57, MRPL9, MRPS15, MRPS22, MRPS5, MRPS7, MSH2, MSH3, MTDH, MUS81, MYBBP1A, MYEF2, MYH9, MYNN, MYO1B, MYO1C, MYO5A, NAIF1, NAT10, NCBP1, NFRKB, NGDN, NHP2, NIFK, NIP7, NIPSNAP1, NKAP, NKAPD1, NKTR, NOC2L, NOC3L, NOC4L, NOL10, NOL12, NOL4L, NOL6, NOL7, NOL9, NOLC1, NOM1, NONO, NOP10, NOP14, NOP16, NOP2, NOP53, NOP56, NOP58, NOS1AP, NPM1, NSA2, NTHL1, NUCLEOLIN, NUDT21, NUFIP1, NUMA1, NUSAP1, OVOL1, OVOL2, PAK1IP1, PARP1, PARP2, PATZ1, PAXBP1, PC, PCBP1, PCGF1, PCGF6, PDCD11, PES1, PGAM5, PHF2, PINX1, PIP4K2A, PIP4K2B, PIP4K2C, PKM, PLCD3, PNKP, POLB, POLE3, POLG, POLG2, POLR1A, POLR1B, POLR1C, POLR1E, POLR1F, POLR1G, POLR1H, POLR2E, POLR2H, POLR3A, POLR3B, POLR3C, POLR3D, POLR3E, POLR3F, POLR3GL, POLR3H, POLR3K, POP1, POP4, PPAN, PPIA, PPIB, PPIG, PPIH, PRDM10, PRDM11, PRDX4, PRKDC, PRP4K, PRPF19, PRPF3, PRPF38B, PRPF4, PRPF40A, PRPF6, PRPF8, PRSS23, PSIP1, PTBP1, PUF60, PUM3, PURA, PURB, PWP1, PYCR1, RAB11FIP1, RACK1, RAD23A, RAD23B, RALY, RB1, RBBP4, RBBP5, RBBP6, RBL1, RBL2, RBM14, RBM15, RBM15B, RBM25, RBM28, RBM34, RBM39, RBM42, RBM45, RBM7, RBM8A, RBMX, RBMX2, RCL1, RECQL, REPIN1, REXO4, RFC1, RFC2, RFC3, RFC4, RFC5, RFX1, RFX5, RING1, RIOX1, RNF2, RNPS1, RP9, RPF2, RPL10, RPL10A, RPL11, RPL13, RPL14, RPL15, RPL17, RPL18, RPL18A, RPL19, RPL21, RPL22, RPL23, RPL23A, RPL24, RPL26L1, RPL27, RPL27A, RPL28, RPL29, RPL3, RPL31, RPL32, RPL34, RPL35, RPL35A, RPL36, RPL36AL, RPL37A, RPL38, RPL4, RPL6, RPL7, RPL7A, RPL7L1, RPL8, RPL9, RPLP2, RPN1, RPS11, RPS13, RPS14, RPS15, RPS15A, RPS16, RPS17, RPS18, RPS19, RPS19BP1, RPS2, RPS20, RPS23, RPS24, RPS25, RPS27A, RPS3, RPS3A, RPS4X, RPS5, RPS6, RPS7, RPS8, RPS9, RPSA, RRBP1, RRN3, RRP1, RRP12, RRP15, RRP1B, RRP8, RRP9, RRS1, RSBN1, RSBN1L, RSL1D1, RSL24D1, RSRC1, RTRAF, RUNX1, RUNX2, RUVBL1, RUVBL2, S100A8, SAFB2, SAMD1, SAP18, SCAF1, SDAD1, SEMA3C, SENP3, SENP5, SERPINB12, SF3B1, SF3B2, SFN, SFPQ, SGPL1, SLC25A1, SLC25A11, SLC25A6, SLC39A7, SLC3A2, SLC7A5, SLTM, SMARCA5, SNRNP200, SNRNP40, SNRNP70, SNRPA, SNRPA1, SNRPB2, SNRPD1, SNRPD2, SNRPD3, SNU13, SNX18, SNX33, SON, SP1, SP110, SP3, SPATS2L, SPOUT1, SPTLC1, SRBD1, SREK1, SREK1IP1, SRFBP1, SRP14, SRP72, SRP9, SRPK1, SRPK2, SRRM1, SRRM2, SRRT, SRSF1, SRSF10, SRSF11, SRSF2, SRSF3, SRSF5, SRSF6, SRSF7, SRSF9, SSB, SSBP1, SSRP1, SUB1, SUPT16H, SURF6, SYT7, TAF10, TAF11, TAF12, TAF13, TAF15, TAF1A, TAF1B, TAF1C, TAF1D, TAF2, TAF3, TAF4, TAF5, TAF6, TAF7, TAF8, TAF9B, TAOK1, TAOK2, TAOK3, TARDBP, TASP1, TBC1D10B, TBX2, TBX3, TBX6, TCF7L2, TCOF1, TDP1, TEFM, TFAM, TFAP4, TFB1M, TFDP1, TFDP2, TFIP11, TFPT, TGS1, THAP1, THEM6, THRAP3, THYN1, TIGD2, TMA16, TMCO1, TMEM43, TNRC18, TOE1, TOP1, TOP1MT, TOP2A, TOP2B, TRA2A, TRA2B, TRIP12, TRMT10C, TRPS1, TSPYL1, TSPYL5, TTF1, TUFM, TXN, U2AF1, U2AF2, U2SURP, UBN1, UBN2, UBTF, UCHL5, USP39, USP42, UTP11, UTP20, UTP23, UTP3, VANGL1, VIM, VPS25, VTI1B, WBP11, WDR12, WDR46, WDR5, XPC, XRCC5, XRCC6, YLPM1, YTHDC1, YWHAZ, YY1, ZBTB2, ZBTB25, ZC3H18, ZCCHC17, ZFHX3, ZMYND11, ZNF22, ZNF282, ZNF362, ZNF384, ZNF512B, ZNF638, ZNF639, ZNF770
Column: elife-61287-supp2.xlsx-Log2_transformed_SILAC_values-Unnamed_6
Caption: E2F4, E2F5, and the MuvB components LIN9, LIN37, LIN52, and LIN54 (Figure 4B–C and **Supplementary file 2**)  Log-transformed SILAC values from proteomics experiments

Genes (733): AARS1, AATF, ABCF1, ABT1, ACIN1, ACTG1, ACTL6A, ACTN4, ACTR2, ACTR3, ACTR5, ACTR8, AGTPBP1, AHCTF1, AHNAK, ALDH7A1, ALS2CL, AP2M1, APEX1, APTX, ARF4, ARGLU1, ARL6IP4, ARPC2, ASF1A, ASH2L, ATAD5, ATIC, ATP5F1A, ATP5F1C, BANF1, BANP, BAZ1A, BAZ1B, BAZ2B, BBX, BCL11B, BCLAF1, BCOR, BCORL1, BMS1, BPTF, BRIX1, BTBD2, BUB3, BUD13, C12orf43, C18orf21, C19orf53, C1QBP, C1orf35, C2CD5, CAAP1, CABIN1, CABLES1, CAD, CAP1, CAPN2, CAPZB, CBFB, CBX1, CBX3, CBX6, CBX8, CCDC137, CCDC59, CCDC86, CCT3, CDK5, CEBPZ, CENPQ, CENPV, CETN2, CETN3, CGAS, CHAF1A, CHAF1B, CHD2, CHD4, CHD6, CHD7, CHMP1A, CHMP1B, CHMP2A, CHMP2B, CHMP3, CHMP4A, CHMP4B, CHMP4C, CHMP6, CHTOP, CIRBP, CIRSR, CLIC4, CLTC, CMAS, CMSS1, COIL, COL5A1, COMMD8, CORO1C, CPSF6, CREB1, CRYAB, CS, CSNK2A1, CTCF, CTSB, CTSD, CWC25, DARS1, DAXX, DAZAP1, DDB1, DDB2, DDX1, DDX10, DDX17, DDX18, DDX21, DDX23, DDX24, DDX27, DDX31, DDX41, DDX47, DDX5, DDX50, DDX52, DDX54, DDX55, DDX56, DDX60L, DEK, DENND2D, DHRS2, DHX15, DHX37, DHX9, DIMT1, DKC1, DNAJA1, DNAJA2, DNAJA3, DNAJB6, DNAJC9, DNTTIP1, DPM1, DPYSL2, DSTN, DUT, DYNC1H1, E2F1, E2F3, E2F4, E2F5, E2F6, E4F1, EBNA1BP2, EED, EEF1B2, EEF1G, EFTUD2, EGR3, EHMT1, EHMT2, EIF2B4, EIF2S1, EIF3A, EIF3B, EIF4A3, EIF5B, EIF6, ELAVL1, EMD, EPB41L4B, EPB41L5, ERH, ERO1A, ERP44, ESYT1, EWSR1, FAM111A, FAM133B, FASN, FAU, FBL, FBLL1, FBXL6, FCF1, FDPS, FEN1, FIBP, FKBP3, FKBP4, FLNB, FLNC, FSCN1, FTSJ3, FUS, FYRD1, FYTTD1, GANAB, GAR1, GATAD2B, GLYR1, GNL2, GNL3, GNL3L, GOT2, GPATCH4, GPI, GSTO1, GTPBP4, GTPBP6, H1-0, H1-10, H1-2, H1-3, H1-4, H1-5, H1-6, H3-7, H3C15, H4C1, HADHA, HADHB, HARBI1, HCFC1, HCFC2, HDAC1, HDAC2, HDGFL2, HLTF, HMGA1, HMGB2, HMGXB4, HNRNPA0, HNRNPA2B1, HNRNPA3, HNRNPAB, HNRNPC, HNRNPD, HNRNPF, HNRNPH1, HNRNPH3, HNRNPK, HNRNPM, HNRNPR, HNRNPU, HNRNPUL1, HNRNPUL2, HP1BP3, HSD17B4, HSP90AA1, HSPA1A, HSPA4, HSPA8, HSPA9, HSPB1, HSPE1, IDH1, IDH3A, ILF2, ILF3, IMP3, IMP4, IMPDH2, INO80, INO80C, INO80D, INO80E, IQGAP1, ISG20L2, JRKL, KAT6B, KDM2A, KDM2B, KHDRBS1, KLF13, KLF16, KMT2A, KMT2B, KNOP1, KPNA1, KPNA2, KPNA3, KPNA4, KPNB1, KRI1, KRR1, KRT18, KTN1, L3MBTL2, L3MBTL3, LARP7, LASP1, LEMD2, LGALS1, LIG3, LIN37, LIN52, LIN54, LIN9, LLPH, LMNB1, LRRC59, LUC7L, LUC7L3, LYAR, MACROH2A1, MACROH2A2, MATR3, MAX, MAZ, MBD2, MCCC1, MCCC2, MCM7, MCRS1, MDC1, MECP2, MEN1, MGA, MIDEAS, MKI67, MORF4L1, MPG, MPHOSPH10, MPND, MRPL22, MRPL36, MRPS15, MSANTD3, MSH2, MSH6, MTA2, MTF2, MUS81, MYBBP1A, MYEF2, MYNN, NAIF1, NAP1L1, NAT10, NCBP1, NCOA5, NFRKB, NGDN, NHP2, NIFK, NIPSNAP1, NKAP, NKAPD1, NNMT, NOC2L, NOC3L, NOC4L, NOL10, NOL12, NOL7, NOL9, NOLC1, NOM1, NONO, NOP10, NOP14, NOP16, NOP2, NOP53, NOP56, NOP58, NOS1AP, NPM1, NSA2, NSUN4, NTHL1, NUCLEOLIN, NUDT21, NUMA1, NUSAP1, OVOL1, OVOL2, P4HA1, PAICS, PAK1IP1, PARP1, PARP2, PATZ1, PCBP1, PCGF1, PCGF6, PCNA, PDCD11, PES1, PFKL, PGAM1, PGAM5, PGD, PHB1, PHB2, PHF2, PHGDH, PINX1, PLEC, PLIN3, PNKP, POLB, POLE3, POLG, POLG2, POLR1A, POLR1B, POLR1C, POLR1D, POLR1E, POLR1F, POLR1G, POLR2E, POLR2H, POP4, PPHLN1, PPIG, PPP1CA, PPP1CB, PPP1CC, PRDM11, PRDX3, PRDX4, PRKDC, PRMT1, PRP4K, PRPF19, PRPF3, PRPF4, PRPF6, PRPF8, PRSS23, PSIP1, PSMB6, PSMC2, PSMC3, PSMC6, PSMD7, PSME1, PTBP1, PTBP3, PUF60, PURB, PWP1, PYCR1, RACK1, RAD23A, RAD23B, RALY, RANBP1, RB1, RBBP4, RBBP5, RBBP6, RBBP7, RBL1, RBL2, RBM12B, RBM14, RBM15B, RBM28, RBM34, RBM45, RBM8A, RBMX, RBMX2, RCL1, RECQL, REPIN1, REXO4, RFC1, RFC2, RFC3, RFC4, RFC5, RING1, RNF2, RP9, RPF2, RPL10, RPL10A, RPL13, RPL13A, RPL14, RPL15, RPL17, RPL18, RPL18A, RPL19, RPL21, RPL22, RPL23, RPL23A, RPL24, RPL26, RPL26L1, RPL27, RPL27A, RPL28, RPL29, RPL3, RPL31, RPL32, RPL34, RPL35, RPL36, RPL36A, RPL36AL, RPL37A, RPL38, RPL4, RPL5, RPL6, RPL7, RPL7A, RPL7L1, RPL8, RPL9, RPLP1, RPN1, RPS11, RPS12, RPS13, RPS14, RPS15, RPS15A, RPS16, RPS18, RPS19, RPS2, RPS20, RPS23, RPS24, RPS25, RPS3, RPS3A, RPS4X, RPS5, RPS6, RPS7, RPS8, RPS9, RRN3, RRP1, RRP12, RRP1B, RRP9, RRS1, RSBN1, RSBN1L, RSL1D1, RSL24D1, RTCB, RTRAF, RUNX1, RUNX2, RUVBL1, RUVBL2, SAFB, SAFB2, SAMD1, SCAF11, SDAD1, SEC22B, SEC23A, SEMA3C, SEPTIN7, SERBP1, SFPQ, SGPL1, SKP1, SLC25A1, SLC25A3, SLC39A7, SLC3A2, SLC7A5, SLTM, SMARCA5, SMARCD2, SMARCE1, SNRNP200, SNRNP70, SNRPB2, SNRPD1, SNRPD2, SNRPD3, SNRPE, SNU13, SP1, SP110, SPATS2, SPATS2L, SPOUT1, SPTAN1, SRBD1, SREK1, SREK1IP1, SRP14, SRP68, SRP72, SRP9, SRRM1, SRRM2, SRRT, SRSF1, SRSF10, SRSF11, SRSF3, SRSF7, SSB, SSBP1, SSR1, SSR4, SSRP1, STIP1, SUB1, SUPT16H, SURF6, SUZ12, SYNCRIP, TAF10, TAF11, TAF12, TAF15, TAF1A, TAF1B, TAF1C, TAF1D, TAF3, TAF4, TAF5, TAF6, TAF7, TAF8, TAF9B, TALDO1, TAOK1, TAOK2, TARDBP, TARS1, TASP1, TBC1D10B, TBX2, TBX3, TBX6, TCF7L2, TCOF1, TCP1, TEFM, TFAM, TFAP4, TFDP1, TFDP2, TFPT, THAP1, THRAP3, THYN1, TIAL1, TIGD2, TKT, TMA16, TOE1, TOP1, TOP2A, TOP2B, TP53I3, TPI1, TPM3, TPM4, TRA2A, TRA2B, TRIP12, TRMT10C, TRPS1, TSLIG3A, TSPYL5, TTF1, TUBA1A, TUBB, TUBB3, TUBB4B, TUBB6, TUFM, TYMS, U2AF1, U2AF2, UBA1, UBN1, UBN2, UBTF, UCHL5, UTP11, UTP23, UTP3, VANGL1, VAPA, VAT1, VRK3, WDR12, WDR46, WDR5, WIZ, WTAP, XPC, XPO1, XRCC5, XRCC6, XRN2, YBX1, YLPM1, YTHDC1, YWHAG, YWHAQ, YY1, ZBTB2, ZBTB25, ZCCHC17, ZFHX3, ZMYND11, ZNF212, ZNF22, ZNF362, ZNF384, ZNF512, ZNF512B, ZNF638, ZNF639
Column: elife-61287-supp2.xlsx-Log2_transformed_SILAC_values-Unnamed_11
Caption: E2F4, E2F5, and the MuvB components LIN9, LIN37, LIN52, and LIN54 (Figure 4B–C and **Supplementary file 2**)  Log-transformed SILAC values from proteomics experiments

Genes (721): ADAT2, ADSS2, AEN, AFG2A, AFMID, AGFG2, AHCTF1, AIFM1, AKIRIN2, AKR1B1, ALDH16A1, ALDH6A1, ALG10, ALG10B, ALG8, ALKBH6, ANKRD49, ANLN, ANP32E, AP4B1, AP4M1, APLF, APOBEC3B, APOBEC3D, ARHGAP11A, ARHGAP11B, ARHGEF39, ARID3B, ARL13B, ARL6IP1, ASF1B, ASH2L, ASPM, ATAD2, ATAD5, ATF4, ATM, ATR, AURKA, AURKB, BARD1, BIRC5, BLM, BLOC1S3, BORA, BRCA1, BRCA2, BRD8, BRD9, BRIP1, BRIX1, BUB1, BUB1B, BUB3, C10orf88, C2orf69, C3orf38, CACYBP, CADM2, CALR, CBX3, CCDC15, CCDC77, CCHCR1, CCNA2, CCNB1, CCNB2, CCNG2, CDC20, CDC23, CDC25A, CDC25B, CDC25C, CDC45, CDC6, CDC7, CDCA2, CDCA3, CDCA5, CDCA7, CDCA8, CDK1, CDK2, CDKN2D, CDKN3, CDS2, CENPA, CENPE, CENPF, CENPH, CENPK, CENPL, CENPM, CENPN, CENPO, CENPP, CENPQ, CENPS-CORT, CENPU, CEP152, CEP162, CEP295, CEP44, CEP55, CEP57, CEP76, CEP78, CEP89, CFAP20, CHCHD2, CHCHD3, CHEK1, CHEK2, CHTOP, CIP2A, CIT, CKAP2, CKAP2L, CKAP5, CKS1B, CKS2, CLP1, CLSPN, CMSS1, CNOT3, CNOT4, CNOT9, CNPY4, COMMD4, COX17, COX8A, CREBZF, CSE1L, CSTF1, CSTF2T, CSTF3, CTDSPL2, CUL3, CWC15, CWF19L1, CYB5B, DARS2, DBF4, DBF4B, DCAF16, DCDC1, DCK, DCLRE1A, DCLRE1B, DCLRE1C, DCP2, DCTN5, DDB2, DDIAS, DDX10, DDX11, DDX21, DEPDC1, DEPDC1B, DEPDC4, DERL2, DHRS7B, DIAPH3, DLGAP5, DMTF1, DNA2, DNAAF10, DNAJB11, DNAJC24, DNMT3B, DOLPP1, DROSHA, DSCC1, DSN1, DTL, DZIP3, E2F2, E2F3, EDC3, EED, EEF1G, EFCAB11, EFCAB7, EIF2AK3, EIF3F, EMC3, EME1, EMG1, EMSY, ENC1, ENY2, EPM2AIP1, ERI1, ERI2, ESCO2, ESPL1, ETFDH, EXO1, EXOSC6, EXOSC8, EXOSC9, FAAP24, FAM110A, FAM111A, FAM111B, FANCB, FANCD2, FANCG, FANCI, FANCM, FBXO5, FBXO8, FDFT1, FDXR, FEN1, FHOD1, FIGN, FKBP10, FLAD1, FOXM1, FOXN2, FOXRED1, GAPDH, GBA1, GEN1, GET3, GGCT, GGH, GIN1, GINS1, GINS3, GINS4, GLA, GMNN, GMPPB, GOLT1B, GORASP2, GPD2, GTF3C2, GTSE1, H1-2, H2AC11, H2AC12, H2AC14, H2AC15, H2AC16, H2AC17, H2AC18, H2AC20, H2AC21, H2AC25, H2AC4, H2AC6, H2AC7, H2AC8, H2AX, H2AZ1, H2BC11, H2BC12, H2BC13, H2BC14, H2BC15, H2BC17, H2BC18, H2BC21, H2BC26, H2BC5, H2BC9, H3-4, H3C1, H3C10, H3C13, H3C14, H3C2, H3C3, H3C6, H3C7, H3C8, H4C14, H4C3, HASPIN, HAT1, HAUS5, HAUS6, HAUS8, HCCS, HCN3, HEATR1, HELLS, HINT3, HIRIP3, HJURP, HLTF, HMGB1, HMGB2, HMMR, HNRNPA0, HNRNPA1, HNRNPA2B1, HNRNPA3, HNRNPAB, HNRNPH2, HNRNPL, HNRNPUL1, HSCB, HSP90B1, HSPA13, HSPB6, HSPBAP1, ID3, IFT80, IMMT, INCENP, ING3, INO80E, INTS7, IPMK, IQGAP3, ISCU, ITGB3BP, JRKL, KAT7, KAZALD1, KBTBD6, KCTD9, KDM4D, KHSRP, KIF11, KIF14, KIF15, KIF18A, KIF20A, KIF20B, KIF22, KIF23, KIF24, KIF2C, KIF4A, KIFC1, KLHL7, KMT5A, KNL1, KNTC1, KPNA2, KPNB1, LARP7, LENG1, LIN9, LLPH, LMNB1, LRR1, LRRC49, LSM3, LSM5, LTN1, MAD2L1, MAEA, MALT1, MAP3K7, MARCKS, MASTL, MCM2, MCM3, MCM4, MCM5, MCM7, MCM8, MDC1, MDH1, MED30, MELK, METTL15, METTL18, METTL2A, METTL2B, METTL4, MFAP1, MFSD11, MGME1, MIS12, MIS18A, MIS18BP1, MKI67, MKLN1, MLH1, MMS22L, MMUT, MND1, MNS1, MOSPD2, MRE11, MRM2, MRPL13, MRPL18, MRPL27, MRPL46, MRPL51, MRPL57, MRPS11, MRPS33, MSH5, MTAP, MTBP, MTF2, MTHFD1, MUTYH, MXD3, MYO9B, MZT1, NAA38, NAP1L4, NASP, NCAPD2, NCAPD3, NCAPG, NCAPG2, NCAPH, NCBP1, NDC1, NDC80, NEIL3, NEK2, NEMP1, NET1, NEU1, NFATC2IP, NFYA, NIF3L1, NOL8, NOP58, NOTCH2, NPAT, NPHP1, NRDC, NSUN6, NUCKS1, NUDCD2, NUDT1, NUDT15, NUDT2, NUDT6, NUF2, NUMA1, NUP107, NUP133, NUP155, NUP205, NUP35, NUP42, NUP43, NUP85, NUP88, NUSAP1, OARD1, OAS3, OIP5, OLFML2B, ORC1, ORC3, ORC6, OSTC, P3H4, PALB2, PAN2, PANX1, PARG, PARPBP, PBK, PCLAF, PCNA, PCNT, PDZD11, PEX3, PFAS, PHB2, PIAS1, PIF1, PIGK, PIMREG, PIP4P1, PLA2G15, PLAA, PLGRKT, PLK1, PLK4, PMEL, PNO1, POC1A, POC5, POLA2, POLD1, POLE2, POLQ, POLR1G, POLR2K, POP7, POU2F1, PPID, PPIH, PPIL3, PPIL4, PPM1D, PPP1R12B, PPWD1, PRC1, PRIM2, PRKDC, PRPF38A, PRPSAP1, PSMA1, PSMB3, PSMC3IP, PSMG2, PTRHD1, PTTG1, QPCTL, RACGAP1, RAD1, RAD18, RAD51, RAD51AP1, RAD51C, RAD54B, RAD54L, RANGAP1, RAP1B, RAPGEF6, RARS2, RASAL2, RBL1, RBM14, RBM15, RBMX, RBSN, RCL1, RDM1, RDX, RECQL, REEP4, RFC3, RFC4, RFC5, RFWD3, RHNO1, RIF1, RMI1, RMI2, RNASEH2A, RNF121, RNF26, RNF5, RO60, RPA2, RPL26, RPL27, RPL38, RPL4, RPS13, RPS20, RRM1, RRM2, RTEL1, RTKN2, RTTN, SACK1D, SAE1, SASS6, SCLT1, SEC22C, SFPQ, SFR1, SGO1, SGO2, SHCBP1, SHQ1, SKA1, SKA2, SKA3, SLBP, SLC25A14, SLC25A40, SLC35E3, SLC3A2, SLF1, SLX1B, SLX4IP, SMC1A, SMC2, SMC3, SMC4, SMC6, SNIP1, SNRNP40, SNRPA, SNRPB, SNRPD2, SNRPE, SNRPG, SOCS4, SP4, SPAG5, SPC24, SPC25, SPDL1, SPICE1, SPRY4, SRBD1, SRP9, SRPRA, SRSF1, SRSF11, SRSF2, SRSF6, STARD3NL, STIL, STK35, SUCLG1, SUPT16H, SUPT4H1, SUZ12, SYNGR4, TAF11, TAF1A, TBC1D31, TCERG1, TCF19, TCP1, TERF1, TEX14, THAP10, THAP8, TIAL1, TICRR, TIMELESS, TIMM23, TIMM8A, TIPIN, TK1, TMED5, TMEM126B, TMEM143, TMEM167A, TMEM258, TMEM97, TMPO, TNKS, TOE1, TOP1, TOP2A, TPD52L2, TPRKB, TPX2, TRAIP, TRAPPC6A, TRIM37, TRIP13, TRMT13, TRMT6, TROAP, TSTD2, TTC32, TTF2, TTI1, TTK, UACA, UBE2C, UBE2S, UBE2T, UBE3D, UBP1, UCHL5, UFD1, UNG, UQCC5, USP1, USP37, USP5, USP51, VPS26B, VPS35, VPS45, WBP11, WDHD1, WDPCP, WDR62, WEE1, WHAMM, XPC, XPO1, XRCC2, XRCC4, YEATS4, YME1L1, ZBED11, ZC3H10, ZCCHC17, ZFPL1, ZGRF1, ZNF132, ZNF180, ZNF266, ZNF300, ZNF367, ZNF45, ZNF473, ZNF530, ZNF551, ZNF653, ZNF684, ZNF687, ZNF688, ZNF689, ZNF701, ZNF785, ZNF789, ZNF850, ZNG1A, ZNG1B, ZRANB3, ZWILCH, ZWINT
Column: elife-61287-supp1.xlsx-Muller_2014_DREAM_bound_genes-Genes
Caption: profiles positively associating with A3B (Spearman’s rho ≥0.5; n = 1,097 RNA-seq data sets; **Supplementary file 1**)  Genes associating positively with A3B expression in breast cancer

Genes (28): AKIRIN2, AURKB, BUB1, CCNA2, CDC25C, CDCA3, CDK1, CEP295, CKS1B, ESCO2, ESPL1, FAM110A, FOXM1, GTSE1, IQGAP3, KIF14, KIF20B, KIF2C, MELK, MIS18BP1, MND1, NEIL3, RAD18, RAD54L, RANGAP1, RNF26, SHCBP1, SKA1
Column: elife-61287-supp1.xlsx-Muller_2014_CDE-CHR-Genes_with_CDE-CHR_tandem_elements_CDE_4bp_upstream_of_CHR_in_the_set_of_D_LCC
Caption: profiles positively associating with A3B (Spearman’s rho ≥0.5; n = 1,097 RNA-seq data sets; **Supplementary file 1**)  Genes associating positively with A3B expression in breast cancer

Paper: PMC7553775
